Source: Rummagene, which extracts columns of genes from supplementary tables. Genes are given as human symbols even where the study used another organism, and not in the table's order.

Genes (64): ADRB1, GABRA1, OPRD1, GRIN1, ADRA2A, CHRM2, DRD2, NR1H4, HTR1B, PPARG, HTR3A, PDE3A, HTR2B, PGR, CHRM1, CNR2, ABCB11, KDR, CHRM3, KCNH2, SLC6A3, PPARA, HRH2, AR, ESR2, PRKAA1, PDE4D, PPARD, CHRNA1, NR1I2, NR3C1, ESR1, SLCO1B1, ADORA2A, HTR2A, AHR, OPRK1, CHRNA4, CNR1, LCK, SLCO1B3, KCNQ1, CYP19A1, SLC6A2, SLC6A4, MAOA, VDR, EDNRA, AVPR1A, SCN5A, ACHE, RXRA, PTGS2, DRD1, HRH1, CCKAR, OPRM1, NR1I3, ADRB2, PDGFRB, CACNA1C, ADRA1A, HTR1A, PTGS1
Column: 12936_2023_4481_MOESM9_ESM.xlsx-Sheet1-Unnamed_2
Caption: are known to causally link to phenotype-level adverse effects [42]. It was found that KAE60**9**  Additional file 9: Table S4. ToxProfiler results (Sheet 1) and expression of Plasmodium genes orthologus to ABCB1 gene (Sheet 2)

Paper: PMC9930341
